Gene lists read by software from the paper's tables and supplementary files (Rummagene). Names were converted to human gene symbols, whatever the organism studied; row order is not kept.

Genes (7): MMP13 CTSK FOS SOX9 NFATC1 GAPDH ADAMTS5
Column: 41598_2024_Article_71259.nxml-Table_1-Gene

Paper: PMC11366014
